Paper: PMC10869661
Gene lists read by software from the paper's tables and supplementary files (Rummagene). Names were converted to human gene symbols, whatever the organism studied; row order is not kept.

Column: BCO2-5-240.nxml-TABLE_3-Item
Genes (8): C2, C4A, C5, C6, C7, CENPX, MAB21L3, UBA7

Column: BCO2-5-240-s006.docx-0-Item
Genes (12): ACKR2, C2, C3, C4A, C5, C6, C7, CENPX, DIO2, DIO3, MAB21L3, UBA7

Column: BCO2-5-240-s004.docx-0-Item
Genes (10): ACKR2, C2, C3, C4A, C7, CENPX, DIO2, DIO3, MAB21L3, UBA7
